Source: Rummagene, which extracts columns of genes from supplementary tables. Genes are given as human symbols even where the study used another organism, and not in the table's order.

Genes (12): BMAL1, CLOCK, CRY1, CTNNB1, DKK1, DKK3, FOXO1, LRP6, PER1, PER2, PER3, SIRT1
Column: 702_2025_Article_2986.nxml-Table_2-Unnamed_0; 702_2025_Article_2986.nxml-Table_3-Gene; 702_2025_2986_MOESM1_ESM.pdf-9-Gene; 702_2025_2986_MOESM1_ESM.pdf-16-Gene

Genes (6): BMAL1, CLOCK, CRY1, PER1, PER2, PER3
Column: 702_2025_2986_MOESM1_ESM.pdf-10-ClockGene; 702_2025_2986_MOESM1_ESM.pdf-13-ClockGene; 702_2025_2986_MOESM1_ESM.pdf-18-CRY1

Genes (6): CTNNB1, DKK1, DKK3, FOXO1, LRP6, SIRT1
Column: 702_2025_2986_MOESM1_ESM.pdf-10-TargetGene; 702_2025_2986_MOESM1_ESM.pdf-11-DKK3; 702_2025_2986_MOESM1_ESM.pdf-13-TargetGene; 702_2025_2986_MOESM1_ESM.pdf-14-DKK3; 702_2025_2986_MOESM1_ESM.pdf-17-TargetGene; and 2 more

Genes (5): CLOCK, CRY1, PER1, PER2, PER3
Column: 702_2025_2986_MOESM1_ESM.pdf-11-CLOCK; 702_2025_2986_MOESM1_ESM.pdf-14-CLOCK

Genes (5): BMAL1, CLOCK, CRY1, PER2, PER3
Column: 702_2025_2986_MOESM1_ESM.pdf-12-ClockGene; 702_2025_2986_MOESM1_ESM.pdf-15-ClockGene

Paper: PMC12827452
